Gene lists read by software from the paper's tables and supplementary files (Rummagene). Names were converted to human gene symbols, whatever the organism studied; row order is not kept.

Genes (6): PIK3R1 ITGA9 IGF1 HGF GHR IRS1
Column: mmr-20-06-5002.nxml--Target
Caption: targets of miR-132-3p due to lacking the binding site for miR-132-3p in their 3′-UTR (**Table IV**)  Binding sites for miR-132-3p of six target genesGHRHGFIGF1IRS1ITGA9PIK3R1

Paper: PMC6854587
